Paper: PMC4664757 (part 6 of 13)
Source: Rummagene, which extracts columns of genes from supplementary tables. Genes are given as human symbols even where the study used another organism, and not in the table's order.

Column: mmc4.xlsx-Chinese-Human-Human_Gene; mmc4.xlsx-Summary-Unnamed_2
Caption: two, for all comparisons is summarized in Table 3 and listed in detail in **Supplementary File 4**  Supplementary File 4All copy number region locations, gene annotations, and copy number calls for all comparisons. Columns “Mean CN” show the log2 copy number change for the region in the first individual relative to the second in the comparison. For example, “Mean CN” in the Chinese rhesus macaque and human comparison will show the log2 copy number change in the Chinese rhesus macaque relative to human. Genes highlighted in red are those shared between the two individuals compared. Mean CN values in red indicate averaged copy number changes for genes that mapped to multiple regions
Genes (84): ACTRT3, AFAP1, AMELY, BAGE, BAGE3, BAGE4, BAGE5, BPY2, BPY2B, BPY2C, CASC3, CD24, CDC6, CDY1, CDY1B, CDY2A, CDY2B, CSF3, DAZ1, DAZ2, DAZ3, DAZ4, DDX3Y, EIF1AY, FLNA, GJD3, GSDMA, GSDMB, HLA-B, HSFY1, HSFY2, KDM5D, KIT, LCE1C, LCE1D, LCE3B, LCE3C, LCE3D, LRRC34, LRRC3C, LRRIQ4, MAGEA1, MED24, MSL1, MYB, MYNN, NLGN4Y, NR1D1, ORMDL3, PCDH11Y, PRY, PRY2, PSMD3, PTEN, RAB3GAP2, RAPGEFL1, RARA, RBFOX1, RBMY1A1, RBMY1B, RBMY1D, RBMY1E, RBMY1F, RBMY1J, RPS4Y1, RPS4Y2, SRY, TBL1Y, TGIF2LY, THRA, TMEM165, TMSB4Y, TSPY1, TSPY10, TSPY2, TSPY3, TSPY4, TSPY8, USP9Y, UTY, VCY, VCY1B, WIPF2, ZFY

Column: mmc4.xlsx-Chinese-Human-Chinese_Gene; mmc4.xlsx-Summary-Chinese_rhesus_-_Human
Genes (23): AMELX, CASC3, DPPA2, ELOC, FAM199X, FAM8A1, KIT, LRP6, NEFL, NLGN4Y, ORMDL3, PABPC5, PCMTD1, PNPLA4, PSMD3, PTEN, RAB9A, RERE, STK3, SURF6, TGIF2LX, TMEM165, UBE2V1

Column: mmc4.xlsx-Chinese-Indian-Human_Gene
Genes (59): ADAMTS16, AGBL1, AMPH, ATP9B, BNC2, CATSPERE, CCDC171, CDH13, CDK14, CPQ, CSMD3, DISC1, DNAH11, ELP3, ENOX1, ENTHD1, EPHB1, FAF1, FIGN, FOXP1, FPGT-TNNI3K, FRMPD4, GBA3, GDPD1, GNAI1, GRM8, GSK3B, HMBOX1, INPP4B, KCNIP1, KCNMA1, LARGE1, LEPR, MAGI2, MAML3, MAP4, MBNL3, NCALD, NEDD4L, NFIB, NOPCHAP1, NRG1, POU6F2, RELN, RYR3, SCG2, SCN7A, SESTD1, SLC44A5, STS, TARBP1, TBXAS1, TNNI3K, TOX3, TSHR, TTC28, TTC29, UBE3A, VPS13C

Column: mmc4.xlsx-Chinese-Indian-Indian_Gene; mmc4.xlsx-Summary-Unnamed_7
Genes (15): CDH13, DISC1, ELP3, FAF1, FOXP1, GRM8, KCNMA1, LARGE1, LEPR, MAP4, SCG2, SESTD1, TNNI3K, TSHR, UBE3A

Column: mmc4.xlsx-Chinese-Indian-Chinese_Gene; mmc4.xlsx-Summary-Chinese_rhesus_-_Indian_rhesus
Genes (12): CDH13, DISC1, ELP3, FAF1, GRM8, KCNMA1, LARGE1, LEPR, MAP4, SESTD1, TSHR, UBE3A

Column: mmc4.xlsx-Indian-Human-Human_Gene; mmc4.xlsx-Summary-Unnamed_12
Genes (281): ACTRT3, ACYP1, ADAMTS20, ADAT2, AFAP1, AK3, ALG14, ALX1, AMELY, AMIGO2, ANKFN1, ANKS1B, APAF1, APC, ASCL4, ATP8A1, AXDND1, BCL6, BCO2, BPY2, BPY2B, BPY2C, C1orf174, C1orf87, C8orf44-SGK3, C8orf58, CACNA2D3, CALCRL, CASC3, CCAR2, CCDC125, CCDC169-SOHLH2, CD24, CDC37L1, CDC6, CDK16, CDK7, CDY1, CDY1B, CDY2A, CDY2B, CEBPB, CLSTN2, CNGB3, CNN3, CPNE3, CSF3, CSNK1A1L, CSNK2A3, CXorf65, DAZ1, DAZ2, DAZ3, DAZ4, DCHS1, DCLK1, DDX3Y, DEK, DGKI, DIP2C, DLC1, DLX5, DLX6, DNAJB4, DOK6, EBF3, EFEMP1, EIF1AY, EIF2B2, ELMO1, EP300, EPB41L2, EPB41L4A, EPHB6, ERBB2, ERICH1, ETAA1, EVX1, EVX2, EYA4, FAM9B, FANCL, FGFR1, FKBP7, FMR1, FOXO4, FUBP1, FUCA2, FZD4, GALNT18, GEMIN8, GJB1, GJD3, GPM6B, GRB7, GRIA3, GRIN2A, GSDMA, GSDMB, HEMK2, HLA-B, HOXA1, HOXA10, HOXA11, HOXA13, HOXA2, HOXA3, HOXA4, HOXA5, HOXA6, HOXA7, HOXA9, HOXD1, HOXD10, HOXD11, HOXD12, HOXD13, HOXD3, HOXD4, HOXD8, HOXD9, HSFY1, HSFY2, ICA1, IKBIP, IKZF3, IL18, IL2RG, ILK, KDM1B, KDM5D, KIFAP3, KIRREL1, KIT, LCE1C, LCE1D, LCE3B, LCE3C, LDB2, LMO4, LPP, LRRC34, LRRC3C, LRRC66, LRRIQ4, MACROD2, MAPK1IP1L, MED12, MED24, MIEN1, MIGA1, MLH3, MOXD1, MSL1, MYB, MYNN, MYO16, MYO1B, NDUFB11, NEK9, NELL2, NEXN, NLGN3, NLGN4Y, NR1D1, NR2F1, NR2F2, OLIG1, OLIG2, ORMDL3, OSBPL6, OXR1, PCDH11Y, PCED1B, PDLIM2, PDZRN4, PEDS1, PEDS1-UBE2V1, PEX3, PJVK, PLEKHA3, PLPP6, PPIP5K2, PPP3CC, PRDM1, PRKRA, PRSS23, PRY, PRY2, PSMD3, PTPN1, PTPRK, PTS, RAPGEFL1, RARA, RARB, RBFOX1, RBM10, RBMY1A1, RBMY1B, RBMY1D, RBMY1E, RBMY1F, RBMY1J, REEP3, RELN, RETREG1, RFC1, RIPOR3, RPS4Y1, RPS4Y2, RRP8, RUNX1T1, SALL1, SEMA3A, SEMA6D, SETBP1, SGCB, SHISA3, SHISA9, SHISAL2B, SLC25A3, SLC8A1, SLITRK4, SMAD2, SNX6, SOAT1, SOCS4, SOHLH2, SORBS3, SPATA18, SPATA6L, SREK1IP1, SRY, STARD8, STX18, TAF10, TBC1D32, TBL1Y, TEX12, TFAP2A, TFPI, TGIF2LY, THRA, TMED10, TMPRSS11F, TMSB4Y, TOP2B, TP73, TPP1, TRIM24, TRPV6, TSPY1, TSPY10, TSPY2, TSPY3, TSPY4, TSPY8, TTN, UBA1, UBE2V1, USP11, USP9Y, UTY, VCPIP1, VCY, VCY1B, VIRMA, WDHD1, WDR11, WDR72, WIPF2, YTHDC2, ZC2HC1C, ZC3H15, ZFY, ZMAT4, ZNF185, ZNF622, ZNF732, ZPBP2

Column: mmc4.xlsx-Indian-Human-Indian_Gene; mmc4.xlsx-Summary-Indian_rhesus_-_Human
Genes (85): ADAMTS20, AK3, AK5, AMELX, ATP8A1, BCL6, CASC3, CCAR2, CDC37L1, CDK7, CFL1, CNN3, CSNK1A1L, CSNK2A1, DEK, DNAJB4, DOK6, DPPA2, EIF2B2, ELMO1, ELOC, EP300, EPHB6, FAM199X, FAM8A1, FGFR1, FZD4, GAPDH, GEMIN8, HOXD12, ICA1, IL18, IL2RG, ILK, KIT, LDB2, LMO4, MAPK1IP1L, MIEN1, MLH3, MOXD1, MYO1B, NEFL, NEK9, NELL2, NLGN2, NLGN4Y, ORMDL3, PABPC5, PCMTD1, PEDS1, PEX3, PLPP6, PNPLA4, PRKRA, PSMD3, PTPN1, PTS, RAB9A, REEP3, RERE, RETREG1, SHISAL2B, SLC25A3, SLC8A1, SMAD2, SMG5, SOCS4, SREK1IP1, STK3, STX18, SURF6, TAF10, TEX12, TFPI, TGIF2LX, TMSB4X, TOP2B, TRIM24, UBE2V1, VCPIP1, VIRMA, WDR11, ZC3H15, ZNF622

Column: mmc1.xlsx-R1H1-Indian_Gene
Caption: listed in detail for the Indian rhesus-human, Chinese rhesus-human, and Chinese–Indian rhesus comparisons in **Supplementary File 1**  Supplementary File 1Mapped probe locations and gene annotations for the Indian rhesus macaque and human comparison
Genes (376): ACBD6, ACP6, ADD1, ADORA1, ADSS2, AHCYL1, AK2, AK5, AKR7A2, AKT3, ALPL, APH1A, ASPM, ASTN1, ATG4C, ATP1A1, ATP1A2, ATP1B1, ATP2B4, ATP5IF1, AVPR1B, AZIN2, B3GALT2, B4GALT3, BCL10, BCL9, BEND5, BRINP2, BRINP3, BTF3L4, C1QC, CA14, CACYBP, CAMSAP2, CAPN2, CAPZA1, CCDC181, CCSAP, CD1D, CD1E, CD2, CD247, CD46, CD58, CDC20, CDC42, CDC7, CDC73, CDKN2C, CELA3B, CENPL, CEP85, CERS2, CHI3L1, CHRM3, CHRNB2, CHTOP, CLCA1, CLCN6, CLIC4, CMPK1, CNIH4, CNN3, CNTN2, COP1, COQ8A, COX20, CPT2, CREB3L4, CRYZ, CSRP1, CTNNBIP1, CTTNBP2NL, CYB5R1, DBT, DDAH1, DEDD, DEGS1, DENND2D, DESI2, DHRS3, DHX9, DIO1, DIPK1A, DIRAS3, DISC1, DMAP1, DNAJB4, DNAJC8, DPH5, DR1, DSTYK, DTL, DUSP10, EDEM3, EEIG2, EFCAB7, EIF2B3, EIF2D, ELAVL4, ELK4, EMC1, ENO1, EPHA2, EPHX1, ERRFI1, ETNK2, EXOC8, EXTL2, EYA3, FAF1, FAM20B, FASLG, FBXO42, FCGR2A, FCGR2B, FCMR, FGR, FHL3, FMO2, FMO3, FMOD, FOXJ3, FPGT, GALNT2, GFI1, GNAI3, GNB1, GNG12, GNG5, GNPAT, GOLPH3L, GPBP1L1, GPR37L1, GREM2, GTF2B, HAX1, HP1BP3, HPCA, HS2ST1, HSD11B1, IFI16, IFI6, IFT25, IGSF21, IL10, ILF2, IRF6, ISG20L2, IVNS1ABP, JAK1, KCNA3, KCND3, KCNH1, KCNJ10, KCTD3, KDM1A, KLHDC8A, KLHL12, KLHL27, KPNA6, LAMTOR2, LBR, LEPR, LGALS8, LMNA, LMO4, LRIF1, LRRC40, LRRC8B, LRRC8C, LRRC8D, LSM10, LYPLAL1, MACO1, MAGOH, MAN1A2, MEAF6, MECR, METTL18, MGST3, MOV10, MRPS21, MRTO4, MTARC2, MTF1, MUL1, NCDN, NCSTN, NDUFS2, NECAP2, NEGR1, NEK2, NEK7, NLRP3, NOS1AP, NOTCH2, NTPCR, NUCKS1, NUF2, OAZ3, OLFM3, OLFML3, OTUD7B, OVGP1, P3H1, PADI2, PCGF3, PCSK9, PDE4B, PFDN2, PFKFB2, PGBD2, PGM1, PIGK, PIK3R3, PIP5K1A, PITHD1, PLEKHO1, POGK, POGZ, POLR3GL, PPIH, PPP1R8, PPP2R5A, PPT1, PRCC, PRDX1, PRDX6, PRELP, PRKACB, PROK1, PROX1, PSEN2, PSMA5, PSMB2, PSMB4, PSRC1, PTGFR, PTP4A2, PTPN22, RAB3B, RAB4A, RABGGTB, RABIF, RAP1A, RBBP4, RBM34, REN, RER1, RERE, RFX5, RGL1, RGS5, RHBG, RHCE, RIMKLA, RIMS3, RIT1, RNF11, RNF115, RNF187, RPA2, RPAP2, RPL22, RWDD3, RXRG, S100A10, S100A6, S100A8, S100PBP, SCNM1, SDHB, SDHC, SEC22B, SELL, SEMA6C, SERPINC1, SESN2, SF3B4, SGIP1, SH2D5, SH3GLB1, SHC1, SIKE1, SLAMF9, SLC16A1, SLC16A4, SLC19A2, SLC25A24, SLC25A44, SLC2A1, SLC30A7, SLC35D1, SLC41A1, SLC45A3, SMAP2, SMCP, SMG5, SMIM12, SMYD3, SNAPIN, SNIP1, SNRNP40, SNRPE, SPATA6, SPSB1, SRSF4, SSBP3, SSR2, SSX2IP, ST6GALNAC3, STX12, STX6, SVBP, SYT2, TADA1, TAF5L, TBCE, TCEANC2, TENT5C, TESK2, TGFB2, THRAP3, TIMM17A, TLCD4, TMCC2, TMED5, TMEM50A, TMEM59, TMEM81, TMIGD3, TNFRSF1B, TNFRSF9, TNFSF18, TNNI3K, TNNT2, TNR, TOMM20, TOR1AIP2, TOR3A, TPM3, TPRG1L, TRAF3IP3, TRIM46, TRIM62, TRIM63, TRMT13, TRMT1L, TSNAX, TTC4, TXNDC12, TYW3, UAP1, UBIAD1, UBXN10, UCK2, UHMK1, UQCRH, UTP25, VAMP3, WDR3, WDR77, ZBTB17, ZBTB18, ZC3H11A, ZCCHC17, ZMPSTE24, ZMYM4, ZMYM6, ZNF326, ZNF362, ZNF436, ZNF687, ZNF692, ZNHIT6

Column: mmc1.xlsx-R1H1-Human_Gene
Genes (1267): A3GALT2, ABCA4, ABCB10, ABCD3, ABL2, ACADM, ACAP3, ACBD3, ACBD6, ACOT11, ACOT7, ACTL8, ACTN2, ADAM15, ADAMTS4, ADAR, ADCY10, ADGRL2, ADGRL4, ADIPOR1, ADORA1, AGBL4, AGL, AGO1, AGO3, AGO4, AGRN, AGT, AGTRAP, AHCTF1, AHCYL1, AHDC1, AIDA, AJAP1, AK2, AK4, AK5, AKIRIN1, AKR1A1, AKR7A2, AKR7A3, AKT3, ALDH4A1, ALDH9A1, ALG14, ALG6, ALPL, ALX3, AMPD1, AMPD2, AMY2B, ANGEL2, ANGPTL1, ANKRD13C, ANKRD35, ANKRD45, ANXA9, APCS, APH1A, APOA2, ARF1, ARHGAP29, ARHGAP30, ARHGEF10L, ARHGEF11, ARHGEF16, ARHGEF19, ARHGEF2, ARID1A, ARID4B, ARL8A, ARMH1, ARNT, ARPC5, ARV1, ASAP3, ASB17, ASH1L, ASPM, ASTN1, ATF3, ATF6, ATG4C, ATP1A1, ATP1A2, ATP1A4, ATP2B4, ATXN7L2, AXDND1, AZIN2, B3GALNT2, B3GALT2, B4GALT2, B4GALT3, BARHL2, BATF3, BCAR3, BCAS2, BCL10, BEND5, BEST4, BLACAT1, BLZF1, BMP8A, BMP8B, BNIPL, BPNT1, BRDT, BRINP2, BRINP3, BSDC1, BTBD8, C1orf105, C1orf141, C1orf146, C1orf167, C1orf174, C1orf185, C1orf21, C1orf216, C1orf50, C1orf52, C1orf56, C1orf87, C1orf94, C4BPA, C4BPB, C8A, C8B, CA6, CACHD1, CACNA1E, CACNA1S, CACYBP, CAMK1G, CAMSAP2, CAMTA1, CAP1, CAPN2, CAPN8, CAPN9, CAPZB, CASP9, CASQ1, CASQ2, CASZ1, CATSPER4, CATSPERE, CC2D1B, CCDC18, CCDC181, CCDC190, CCDC24, CCDC30, CCN1, CCSAP, CCT3, CD101, CD160, CD244, CD247, CD34, CD46, CD48, CD52, CD55, CD58, CD84, CDA, CDC14A, CDC42, CDC42BPA, CDC7, CDC73, CDCA8, CDK11A, CDK11B, CELA2A, CELA3B, CELSR2, CENPF, CENPL, CENPS-CORT, CEP104, CEP170, CEP350, CEPT1, CERS2, CFAP141, CFAP276, CFAP45, CFAP57, CFAP74, CFH, CFHR2, CFHR3, CFHR4, CGN, CHD5, CHI3L1, CHI3L2, CHIA, CHIT1, CHRM3, CHRNB2, CHTOP, CIART, CIMAP2, CIROZ, CLCA1, CLCA4, CLCNKA, CLCNKB, CLDN19, CLIC4, CLK2, CLSPN, CLSTN1, CMPK1, CNIH3, CNIH4, CNKSR1, CNN3, CNR2, CNTN2, COA6, COG2, COL11A1, COL16A1, COL24A1, COLGALT2, COP1, COPA, COQ8A, COX20, CR1, CR1L, CR2, CRB1, CROCC, CRTC2, CRYBG2, CRYZ, CSDE1, CSF1, CSF3R, CSMD2, CSRP1, CTBS, CTH, CTNNBIP1, CTPS1, CTRC, CTSE, CTSS, CTTNBP2NL, CYB5R5, CYP2J2, CYP4B1, CYP4X1, CYP4Z1, DAB1, DARS2, DBT, DCAF6, DCAF8, DCLRE1B, DCST2, DDAH1, DDI2, DDOST, DDR2, DDX20, DDX59, DEDD, DEGS1, DENND1B, DENND2C, DENND2D, DENND4B, DEPDC1, DESI2, DFFA, DHCR24, DHDDS, DHRS3, DHX9, DIO1, DIPK1A, DISC1, DISP1, DISP3, DLGAP3, DMAP1, DMRTB1, DNAH14, DNAI3, DNAI4, DNAJB4, DNAJC11, DNAJC16, DNAJC6, DNAJC8, DNALI1, DNASE2B, DNM3, DOCK7, DPH5, DPT, DPYD, DR1, DRAM2, DRAXIN, DRC8, DSTYK, DTL, DUSP10, DUSP12, DYNLT4, DYNLT5, DYRK3, EBNA1BP2, ECE1, ECHDC2, EDARADD, EDEM3, EDN2, EEIG2, EFCAB14, EFCAB7, EFHD2, EGLN1, EIF2B3, EIF2D, EIF4G3, ELAPOR1, ELAVL4, ELOA, ELOVL1, EMC1, ENAH, ENO1, ENSA, ENTREP3, EPB41, EPHA10, EPHA2, EPHA8, EPHB2, EPHX1, EPHX4, EPRS1, EPS15, EPS8L3, ERI3, ERICH3, ERMAP, ERO1B, ESPN, ESRRG, ETV3, EVI5, EXO1, EXOC8, EXOSC10, EYA3, F11R, F13B, F5, FAAH, FAF1, FAM110D, FAM151A, FAM163A, FAM167B, FAM20B, FAM76A, FAM78B, FAM89A, FBLIM1, FBXO28, FBXO42, FCAMR, FCER1A, FCER1G, FCGR1A, FCGR2B, FCGR2C, FCGR3B, FCMR, FCRL1, FCRL2, FCRL3, FCRL4, FCRL5, FCRLA, FCRLB, FGGY, FGR, FH, FHAD1, FIRRM, FLAD1, FLG, FMN2, FMO1, FMO2, FMO3, FMO4, FMOD, FNBP1L, FNDC5, FNDC7, FOXD3, FOXE3, FOXJ3, FOXO6, FPGT, FPGT-TNNI3K, FRRS1, FSAF1, FUBP1, FYB2, GABPB2, GALNT2, GATAD2B, GBA1, GBP6, GBP7, GCLM, GDAP2, GGPS1, GIPC2, GJB3, GJC2, GLIS1, GLMN, GLUL, GMEB1, GNAI3, GNAT2, GNB1, GNG12, GNG4, GNL2, GNPAT, GOLPH3L, GOLT1A, GON4L, GORAB, GPA33, GPATCH2, GPBP1L1, GPHRA, GPHRB, GPR137B, GPR153, GPR157, GPR161, GPR3, GPSM2, GREM2, GRHL3, GRIK3, GSTM1, GSTM2, GSTM3, GTF2B, H2BC18, H6PD, HAO2, HAPLN2, HAX1, HCN3, HCRTR1, HDGF, HEATR1, HENMT1, HEYL, HFM1, HHAT, HIPK1, HIVEP3, HLX, HMCN1, HMGCS2, HNRNPR, HNRNPU, HOOK1, HORMAD1, HP1BP3, HPCA, HS2ST1, HSD11B1, HSD17B7, HSD3B2, HSPA6, HSPG2, HTR6, IARS2, IBA57, IER5, IFFO2, IFI16, IFI44L, IFNLR1, IFT25, IGFN1, IGSF21, IGSF3, IGSF9, IL12RB2, IL19, IL22RA1, IL23R, IL24, IL6R, ILDR2, INAVA, INKA2, INPP5B, INSRR, INTS3, INTS7, IPO9, IRF2BP2, ITGA10, ITGB3BP, IVNS1ABP, JAK1, JUN, KANK4, KAZN, KCNA10, KCNA2, KCNA3, KCNAB2, KCNC4, KCND3, KCNH1, KCNJ10, KCNJ9, KCNK1, KCNK2, KCNN3, KCNQ4, KCNT2, KCTD3, KDM1A, KDM4A, KDM5B, KHDC4, KHDRBS1, KIAA0040, KIAA0319L, KIAA1614, KIF14, KIF17, KIF1B, KIF21B, KIF26B, KIF2C, KIFAP3, KIRREL1, KISS1, KLF17, KLHDC8A, KLHL12, KLHL20, KLHL27, KMO, KPNA6, L1TD1, LACTBL1, LAD1, LAMB3, LAMC1, LAMC2, LAMTOR5, LAPTM5, LAX1, LBR, LCE2D, LCK, LDLRAD1, LDLRAP1, LEMD1, LEPR, LGALS8, LGR6, LHX4, LHX9, LIN28A, LIN9, LINGO4, LIX1L, LMNA, LMO4, LMOD1, LMX1A, LPAR3, LPGAT1, LRIG2, LRP8, LRRC38, LRRC39, LRRC40, LRRC41, LRRC42, LRRC52, LRRC7, LRRC8B, LRRC8C, LRRC8D, LRRIQ3, LRRN2, LTAP1, LURAP1, LUZP1, LY9, LYPLAL1, LYSMD1, LYST, MACF1, MACO1, MAEL, MAGI3, MAGOH, MAN1A2, MAN1C1, MANEAL, MAP3K6, MAP7D1, MAPKAPK2, MARK1, MAST2, MATN1, MCOLN2, MCOLN3, MEAF6, MED8, MEF2D, MEGF6, METTL25B, MEX3A, MFN2, MFSD2A, MGST3, MIA3, MICOS10, MICOS10-NBL1, MIER1, MIGA1, MINDY1, MKNK1, MLLT11, MMEL1, MNDA, MNMIP1, MORN1, MOV10, MPC2, MPL, MPZL1, MR1, MROH7, MROH9, MRPL9, MRPS14, MRPS15, MRPS21, MSH4, MTF1, MTF2, MTFR1L, MTHFR, MTMR11, MTOR, MTR, MUL1, MYBPH, MYBPHL, MYCBP, MYCL, MYOC, MYOG, MYOM3, MYSM1, NADK, NASP, NAV1, NBL1, NBPF1, NBPF10, NBPF14, NBPF15, NBPF20, NBPF3, NBPF8, NBPF9, NCDN, NCF2, NCMAP, NCSTN, NDC1, NDUFS2, NEGR1, NEK2, NEK7, NENF, NEXN, NFASC, NFIA, NFYC, NGF, NHLH2, NHSL3, NIBAN1, NID1, NIPAL3, NIT1, NKAIN1, NME7, NMNAT1, NMNAT2, NOL9, NOS1AP, NOTCH2, NPHP4, NPHS2, NPL, NR1I3, NR5A2, NRDC, NSL1, NSUN4, NT5C1A, NTNG1, NTPCR, NTRK1, NUAK2, NUCKS1, NUDC, NUF2, NUP133, NUP210L, NVL, OBSCN, ODF2L, ODR4, OLFM3, OLFML2B, OMA1, OPN3, OPRD1, OPTC, OR10J1, ORC1, OSBPL9, OSCP1, OTUD7B, OVGP1, P3H1, PABPC4, PACC1, PADI1, PADI2, PADI3, PADI4, PADI6, PAFAH2, PALMD, PANK4, PAPPA2, PAQR7, PARP1, PARS2, PATJ, PAX7, PBX1, PCNX2, PCP4L1, PCSK9, PDC, PDE4B, PDE4DIP, PDIK1L, PDPN, PDZK1, PEAR1, PEF1, PEX14, PEX19, PFDN2, PFKFB2, PGBD5, PGLYRP3, PGLYRP4, PGM1, PHACTR4, PHC2, PHGDH, PHLDA3, PHTF1, PI4KB, PIGK, PIGR, PIK3C2B, PIK3CD, PIK3R3, PINK1, PIP5K1A, PITHD1, PKN2, PKP1, PLA2G2C, PLA2G2F, PLA2G4A, PLA2G5, PLCH2, PLD5, PLEKHG5, PLEKHM2, PLOD1, PLPP3, PLPPR4, PLPPR5, PLXNA2, PM20D1, PMF1, PMF1-BGLAP, PMVK, PODN, POGK, POGZ, POLR3C, POLR3GL, POMGNT1, POU2F1, POU3F1, POU5F1B, PPCS, PPFIA4, PPIE, PPOX, PPP1R12B, PPP1R8, PPP2R5A, PPT1, PRAMEF14, PRCC, PRDM16, PRDM2, PRDX1, PRDX6, PRELP, PRG4, PRKAA2, PRKACB, PRKCZ, PROK1, PROX1, PRPF3, PRPF38A, PRRC2C, PRRX1, PRUNE1, PSEN2, PSMA5, PSMB2, PSMD4, PTAFR, PTBP2, PTGER3, PTGFR, PTGFRN, PTGS2, PTP4A2, PTPN14, PTPN22, PTPRC, PTPRF, PTPRU, PUM1, PYHIN1, QSOX1, RAB25, RAB29, RAB3B, RAB3GAP2, RAB42, RAB4A, RABGAP1L, RABIF, RAD54L, RALGPS2, RAP1A, RAP1GAP, RASAL2, RASSF5, RAVER2, RBBP4, RBBP5, RBM15, RBM34, RC3H1, RCAN3, RCC1, RCC2, RCOR3, RCSD1, RD3, REG4, RERE, RGL1, RGS18, RGS21, RGS4, RGS5, RGS7, RGS8, RGSL1, RHBDL2, RHBG, RHD, RHEX, RHOU, RIIAD1, RIMKLA, RLF, RNASEL, RNF11, RNF115, RNF19B, RNF2, RNF207, RNF220, RNPEP, RO60, ROR1, RORC, RPA2, RPAP2, RPF1, RPL22, RPRD2, RPS6KC1, RPTN, RRAGC, RRP15, RSBN1, RTCA, RUMY1, RUMY3, RUNX3, RXRG, RYR2, S100A12, S100A16, S100A2, S100A3, SAMD11, SAMD13, SASS6, SCCPDH, SCMH1, SCNM1, SCNN1D, SCP2, SCYL3, SDC3, SDCCAG8, SDE2, SDHB, SDHC, SEC16B, SEC22B, SELE, SELP, SERBP1, SERINC2, SERPINC1, SESN2, SETDB1, SF3A3, SFT2D2, SGIP1, SH2D1B, SH2D2A, SH2D5, SH3GLB1, SHC1, SHCBP1L, SHE, SIPA1L2, SKI, SLAMF1, SLAMF6, SLC16A1, SLC19A2, SLC1A7, SLC22A15, SLC25A24, SLC26A9, SLC2A1, SLC30A1, SLC30A10, SLC30A2, SLC30A7, SLC35A3, SLC35D1, SLC35F3, SLC44A3, SLC44A5, SLC45A1, SLC45A3, SLC60A1, SLC66A1, SLC6A17, SLC6A9, SLC71A1, SLC9A1, SLC9C2, SMAP2, SMG5, SMG7, SMPDL3B, SMYD2, SMYD3, SNAP47, SNIP1, SNRNP40, SNRPE, SNX27, SNX7, SOAT1, SORT1, SOX13, SPAG17, SPATA17, SPATA45, SPATA6, SPEN, SPMIP3, SPOCD1, SPRTN, SPSB1, SPTA1, SRGAP2, SRGAP2B, SRGAP2C, SRM, SRRM1, SRSF4, SSBP3, SSR2, SSX2IP, ST3GAL3, ST6GALNAC3, ST6GALNAC5, ST7L, STIL, STK40, STMN1, STPG1, STRIP1, STUM, STX12, STX6, STXBP3, SUCO, SUSD4, SV2A, SVBP, SWT1, SYCP1, SYDE2, SYF2, SYT11, SYT14, SYT2, SYT6, SZT2, TADA1, TAF12, TAF13, TAF1A, TAF5L, TAL1, TARBP1, TARDBP, TARS2, TAS1R1, TATDN3, TBCE, TBX15, TBX19, TCEA3, TCEANC2, TCHH, TCHHL1, TDRD10, TDRD5, TEKT2, TENT5C, TESK2, TEX35, TGFB2, TGFBR3, THAP3, THBS3, THEM4, THEMIS2, THRAP3, TIE1, TIMM17A, TIPRL, TLCD4, TLCD4-RWDD3, TLR5, TMCC2, TMCO1, TMCO4, TMED5, TMEM183A, TMEM200B, TMEM201, TMEM39B, TMEM51, TMEM53, TMEM59, TMEM61, TMEM63A, TMEM69, TMEM79, TMEM82, TMEM9, TMIGD3, TNFAIP8L2-SCNM1, TNFRSF1B, TNFRSF8, TNFRSF9, TNFSF4, TNN, TNNI3K, TNR, TOMM20, TOR1AIP1, TOR1AIP2, TP53BP2, TP73, TPM3, TPR, TRABD2B, TRAF3IP3, TRAF5, TRAPPC3, TRIM17, TRIM33, TRIM45, TRIM62, TRIM67, TRIT1, TRMT13, TRMT1L, TSEN15, TSHB, TSLIG1, TSNAX, TSPAN1, TSPAN2, TSTD1, TTC13, TTC22, TTC39A, TTC4, TTF2, TTLL7, TUFT1, TUT4, TXNDC12, TYW3, UAP1, UBAP2L, UBE2J2, UBE2Q1, UBE2U, UBE4B, UBIAD1, UBQLN4, UBR4, UBXN10, UBXN11, UCHL5, UCK2, UHMK1, UQCRH, URB2, USF1, USH2A, USP21, USP24, USP33, USP48, UTP25, VAMP4, VANGL1, VANGL2, VASH2, VAV3, VPS13D, VPS45, VTCN1, VWA5B1, WARS2, WASF2, WDR26, WDR3, WDR47, WDR64, WDTC1, WLS, WNT2B, WNT3A, WNT4, WNT9A, XCL1, XPR1, YARS1, YBX1, YOD1, YTHDF2, YY1AP1, ZBTB17, ZBTB37, ZBTB40, ZBTB41, ZBTB48, ZBTB7B, ZBTB8A, ZBTB8B, ZC3H11A, ZC3H12A, ZCCHC17, ZFP69, ZFP69B, ZFYVE9, ZMPSTE24, ZMYM4, ZMYM6, ZMYND12, ZNF281, ZNF362, ZNF593, ZNF644, ZNF678, ZNF684, ZNF695, ZNF697, ZNHIT6, ZP4, ZRANB2, ZSCAN20, ZSWIM5, ZYG11A, ZYG11B, ZZZ3

Column: mmc1.xlsx-R1H1-Indian; mmc1.xlsx-R1H1-Human
Genes (277): ACBD6, ADORA1, AHCYL1, AK2, AK5, AKR7A2, AKT3, ALPL, APH1A, ASPM, ASTN1, ATG4C, ATP1A1, ATP1A2, ATP2B4, AZIN2, B3GALT2, B4GALT3, BCL10, BEND5, CACYBP, CAPN2, CCDC181, CCSAP, CD247, CD46, CD58, CDC42, CDC7, CDC73, CELA3B, CENPL, CHI3L1, CHRM3, CHRNB2, CHTOP, CLCA1, CLIC4, CMPK1, CNIH4, CNN3, CNTN2, COP1, COQ8A, COX20, CRYZ, CSRP1, CTNNBIP1, CTTNBP2NL, DBT, DDAH1, DEDD, DEGS1, DENND2D, DHRS3, DHX9, DIO1, DIPK1A, DISC1, DMAP1, DNAJB4, DNAJC8, DPH5, DR1, DSTYK, DTL, DUSP10, EDEM3, EEIG2, EFCAB7, EIF2B3, EIF2D, ELAVL4, EMC1, ENO1, EPHA2, EPHX1, EXOC8, EYA3, FAF1, FAM20B, FBXO42, FCGR2B, FCMR, FGR, FMO2, FMO3, FMOD, FOXJ3, FPGT, GALNT2, GNAI3, GNB1, GNG12, GNPAT, GOLPH3L, GPBP1L1, GREM2, GTF2B, HAX1, HP1BP3, HPCA, HS2ST1, HSD11B1, IFI16, IFT25, IGSF21, IVNS1ABP, JAK1, KCNA3, KCND3, KCNH1, KCNJ10, KCTD3, KDM1A, KLHDC8A, KLHL12, KLHL27, KPNA6, LBR, LEPR, LGALS8, LMNA, LMO4, LRRC40, LRRC8B, LRRC8C, LRRC8D, LYPLAL1, MACO1, MAGOH, MAN1A2, MEAF6, MGST3, MOV10, MRPS21, MTF1, MUL1, NCDN, NCSTN, NDUFS2, NEGR1, NEK2, NEK7, NOS1AP, NOTCH2, NTPCR, NUCKS1, NUF2, OLFM3, OTUD7B, OVGP1, PADI2, PCSK9, PDE4B, PFDN2, PFKFB2, PGM1, PIGK, PIK3R3, PIP5K1A, PITHD1, POGK, POGZ, POLR3GL, PPP1R8, PPP2R5A, PPT1, PRCC, PRDX1, PRDX6, PRELP, PRKACB, PROK1, PROX1, PSEN2, PSMA5, PSMB2, PTGFR, PTP4A2, PTPN22, RAB3B, RAB4A, RABIF, RAP1A, RBBP4, RBM34, RERE, RGL1, RGS5, RHBG, RIMKLA, RNF11, RNF115, RPA2, RPAP2, RPL22, RXRG, SCNM1, SDHB, SDHC, SEC22B, SERPINC1, SESN2, SGIP1, SH2D5, SH3GLB1, SHC1, SLC16A1, SLC19A2, SLC25A24, SLC2A1, SLC30A7, SLC35D1, SLC45A3, SMAP2, SMG5, SMYD3, SNIP1, SNRNP40, SNRPE, SPATA6, SPSB1, SRSF4, SSBP3, SSR2, SSX2IP, ST6GALNAC3, STX12, STX6, SVBP, SYT2, TADA1, TAF5L, TBCE, TCEANC2, TENT5C, TESK2, TGFB2, THRAP3, TIMM17A, TLCD4, TMCC2, TMED5, TMEM59, TMIGD3, TNFRSF1B, TNFRSF9, TNNI3K, TNR, TOMM20, TOR1AIP2, TPM3, TRAF3IP3, TRIM62, TRMT13, TRMT1L, TSNAX, TTC4, TXNDC12, TYW3, UAP1, UBIAD1, UBXN10, UCK2, UHMK1, UQCRH, UTP25, WDR3, ZBTB17, ZC3H11A, ZCCHC17, ZMPSTE24, ZMYM4, ZMYM6, ZNF362, ZNHIT6

Column: mmc1.xlsx-R2H3-Indian_Gene
Genes (243): ABCC5, ABHD10, ABHD14B, ABHD5, ABHD6, ACAP2, ACTL6A, ADIPOQ, ALCAM, ALDH1L1, AMT, ANAPC13, AP2M1, APEH, ARF4, ARL6, ARMC8, ATG3, ATG7, ATP1B3, ATP2C1, ATP6V1A, AZI2, B3GALNT1, B4GALT4, BAP1, BCL6, BHLHE40, CAMKV, CAV3, CCDC71, CCR1, CCR2, CD200, CD47, CD80, CD86, CEP70, CEP97, CFAP91, CGGBP1, CHCHD6, CHMP2B, CLDN1, CLDN11, CLRN1, CMC1, CMSS1, CMTM6, CMTM7, COMMD2, COX17, CRBN, CRTAP, CSTA, CTNNB1, CYB561D2, DAG1, DBR1, DCUN1D1, DLG1, DRD3, EAF2, EDEM1, EHHADH, EIF1B, EIF2B5, EIF4A2, EIF4E3, EIF5A2, ELP6, ENTPD3, FAIM, FGF12, FHIT, FOXP1, FSTL1, GBE1, GFM1, GHRL, GK5, GLT8D1, GMPS, GNAI2, GNB4, GPR160, GPR171, GRM2, GSTT2, GTF2E1, GTPBP8, GXYLT2, HACD2, HCLS1, HDAC11, IFT57, IGSF11, IL12A, IL1RAP, IL20RB, ILDR1, IQCF5, IQSEC1, ITGB5, JAGN1, KCNAB1, KCNH8, KCNMB2, KLHDC8B, KLHL24, KPNA1, LAMB2, LAMP3, LHFPL4, LRRN1, LXN, LYZL4, LZTFL1, MAP4, MAPKAPK3, MB21D2, MFN1, MITF, MLF1, MME, MOBP, MRAS, MRPL47, MSL2, NAA50, NCK1, NCKIPSD, NDUFAF3, NFYB, NLGN1, NR1I2, NXPE3, OXNAD1, OXSR1, OXTR, P2RY1, P2RY12, PAK2, PARL, PCCB, PDCD10, PDE12, PEX5L, PHF7, PIK3CA, PLSCR1, PLSCR4, POPDC2, POU1F1, PPARG, PPP2R3A, PRICKLE2, PROS1, PSMD6, PXYLP1, QTRT2, RAB6B, RABL3, RAF1, RBM5, RBP2, RFC4, RIOX2, RNF7, ROPN1B, RSRC1, RTP4, SACM1L, SATB1, SCHIP1, SEC13, SEC22A, SEC22C, SEC62, SELENOK, SELENOT, SENP5, SERPINI1, SETD5, SIAH2, SLC15A2, SLC25A20, SLC25A26, SLC35A5, SLC35G2, SLC38A3, SLC41A3, SLC6A1, SLC6A11, SLC7A14, SLMAP, SMC4, SNRK, SRPRB, SSR3, ST6GAL1, SUCLG2, SYNPR, TADA3, TAFA1, TAGLN3, TAMM41, TBC1D5, TBCCD1, TEX264, TFDP2, TFG, TFRC, TGFBR2, TIMMDC1, TIMP4, TM4SF1, TM4SF18, TMEM108, TMEM39A, TMEM45A, TNFSF10, TNIK, TOMM70, TOP2B, TOPBP1, TRA2B, TRPC1, TUSC2, UBA3, UBE2E2, UBP1, UMPS, UQCRC1, USP13, VGLL4, VIPR1, WDR6, WDR82, WNT7A, XXYLT1, ZBTB38, ZMAT3

Column: mmc1.xlsx-R2H3-Human_Gene
Genes (772): AADAC, AADACL2, ABCC5, ABHD5, ABHD6, ABI3BP, ABTB1, ACAA1, ACAD11, ACAP2, ACKR2, ACKR4, ACOX2, ACP3, ACTL6A, ACTR8, ACVR2B, ADAMTS9, ADCY5, ADGRG7, ADIPOQ, ADPRH, AGTR1, ALAS1, ALCAM, ALDH1L1, ALG1L2, ALG3, ALS2CL, AMOTL2, ANKRD28, ANKUB1, ANO10, AP2M1, APOD, APPL1, ARGFX, ARHGAP31, ARHGEF26, ARHGEF3, ARIH2, ARL6, ARL6IP5, ARL8B, ARMC8, ARPC4, ARPC4-TTLL3, ARPP21, ATG3, ATG7, ATP11B, ATP13A3, ATP13A4, ATP13A5, ATP1B3, ATP2B2, ATP2C1, ATP6V1A, ATR, ATXN7, B3GALNT1, B4GALT4, BAP1, BBX, BCHE, BCL6, BDH1, BFSP2, BOC, BSN, BTD, BTLA, C3orf18, C3orf22, C3orf49, C3orf52, C3orf62, C3orf70, C3orf80, CACNA1D, CACNA2D2, CACNA2D3, CADM2, CADPS, CAMK1, CAND2, CAPN7, CASR, CAV3, CBLB, CCDC12, CCDC13, CCDC14, CCDC174, CCDC191, CCDC39, CCDC50, CCDC66, CCDC80, CCK, CCNL1, CCR1, CCR2, CCR3, CCR9, CD200, CD200R1, CD47, CD80, CD86, CD96, CDC25A, CDCP1, CDV3, CELSR3, CEP63, CEP70, CEP97, CFAP100, CFAP20DC, CFAP44, CFAP91, CGGBP1, CHCHD4, CHCHD6, CHDH, CHL1, CHMP2B, CHRD, CHST13, CIDEC, CIP2A, CISH, CLASP2, CLDN1, CLDN11, CLDN16, CLDN18, CLRN1, CLSTN2, CMC1, CMSS1, CMTM6, CMTM7, CMTM8, CNBP, CNOT10, CNTN3, CNTN4, CNTN6, COL6A5, COL6A6, COL7A1, COL8A1, COLQ, COPB2, COPG1, CP, CPA3, CPB1, CPN2, CPNE4, CPNE9, CPOX, CRBN, CRELD1, CRTAP, CRYBG3, CSPG5, CSTA, CTDSPL, CTNNB1, CX3CR1, CYB561D2, DAG1, DAZL, DCAF1, DCBLD2, DCLK3, DCP1A, DCUN1D1, DENND6A, DGKG, DHX30, DHX36, DIPK2A, DLEC1, DLG1, DNAH1, DNAH12, DNAJB11, DNAJC13, DNAJC19, DOCK3, DPH3, DPPA2, DPPA4, DRC9, DRD3, DUSP7, DVL3, DYNC1LI1, DYNLT2B, DZIP1L, EAF1, EAF2, ECE2, ECT2, EDEM1, EEFSEC, EFCAB12, EFCC1, EFHB, EHHADH, EIF2A, EIF2B5, EIF4E3, EIF4G1, EIF5A2, ELP6, ENTPD3, EOGT, EPHA3, EPHA6, EPHB1, EPHB3, EPM2AIP1, ERC2, ERICH6, ESYT3, ETV5, EXOG, EXOSC7, FAIM, FAM107A, FAM162A, FAM194C, FAM3D, FANCD2OS, FBLN2, FBXL2, FBXO40, FBXO45, FBXW12, FEZF2, FGD5, FGF12, FHIT, FILIP1L, FLNB, FNDC3B, FOXL2, FOXP1, FRMD4B, FSTL1, FXR1, FYCO1, FYTTD1, GABRR3, GADL1, GALNT15, GAP43, GASK1A, GBE1, GFM1, GHRL, GK5, GLB1, GMNC, GMPS, GNAI2, GNAT1, GNB4, GOLGA4, GOLGB1, GOLIM4, GORASP1, GP5, GPD1L, GPR149, GPR156, GPR160, GPR87, GRAMD1C, GRIP2, GRK7, GRM7, GSK3B, GTPBP8, GUCA1C, GXYLT2, GYG1, HACD2, HACL1, HCLS1, HDAC11, HEG1, HGD, HHLA2, HIGD1A, HLTF, HMCES, HPS3, HRG, HRH1, HTR3D, HTR3E, HYAL1, IFT122, IFT57, IFT80, IGF2BP2, IGSF10, IGSF11, IHO1, IL17RB, IL17RD, IL17RE, IL1RAP, IL20RB, IL5RA, ILDR1, IMPG2, IP6K1, IP6K2, IQCB1, IQCJ, IQCJ-SCHIP1, IQSEC1, IRAK2, ISY1-RAB43, ITGA9, ITGB5, ITIH1, ITPR1, JAGN1, KALRN, KAT2B, KBTBD12, KCNAB1, KCNH8, KCNMB2, KCNMB3, KCTD6, KIAA1143, KIF15, KIF9, KLF15, KLHDC8B, KLHL18, KLHL24, KLHL40, KLHL6, KNG1, KPNA1, KPNA4, KY, LAMP3, LARS2, LEKR1, LIMD1, LIPH, LMCD1, LMLN, LMOD3, LNP1, LPP, LRCH3, LRIG1, LRRC15, LRRC2, LRRC31, LRRC3B, LRRC58, LRRFIP2, LRRIQ4, LRRN1, LRTM1, LSAMP, LSG1, LSM3, LTF, LYZL4, LZTFL1, MAGI1, MANF, MAP3K13, MAP4, MAPKAPK3, MASP1, MB21D2, MBD4, MBNL1, MCCC1, MCF2L2, MCM2, MECOM, MED12L, METTL6, MFSD1, MGLL, MISO1, MITF, MKRN2, MKRN2OS, MLF1, MLH1, MME, MOBP, MORC1, MRPL3, MRPS25, MSL2, MTMR14, MUC13, MUC4, MYH15, MYLK, MYNN, MYRIP, NAA50, NAALADL2, NBEAL2, NCBP2, NCEH1, NCK1, NDUFAF3, NDUFB5, NECTIN3, NEK10, NEK11, NEK4, NFKBIZ, NGLY1, NISCH, NKIRAS1, NKTR, NLGN1, NMD3, NMNAT3, NPHP3, NR1D2, NR1I2, NR2C2, NT5DC2, NUP210, NXPE3, OGG1, OPA1, OSBPL10, OSBPL11, OSTN, OXNAD1, OXSR1, OXTR, P2RY1, P2RY12, P2RY14, P3H2, P4HTM, PAK2, PARL, PARP14, PARP15, PARP3, PBRM1, PCCB, PCOLCE2, PCYT1A, PDCD10, PDCD6IP, PDE12, PDIA5, PDZRN3, PEX5L, PFKFB4, PHC3, PHLDB2, PIK3CA, PIK3CB, PIK3R4, PLAAT1, PLCD1, PLCH1, PLCL2, PLCXD2, PLD1, PLOD2, PLS1, PLSCR2, PLSCR4, PLXNA1, PLXNB1, PLXND1, POC1A, PODXL2, POGLUT1, POLQ, POMGNT2, POU1F1, PP2D1, PPARG, PPM1L, PPP1R2, PPP2R3A, PPP4R2, PRICKLE2, PRKAR2A, PRKCD, PRKCI, PROK2, PSMD6, PTH1R, PTPN23, PTPRG, PXK, PXYLP1, QRICH1, QTRT2, RAB43, RAB5A, RAB6B, RAB7A, RABL3, RAD18, RAD54L2, RAF1, RARB, RARRES1, RASA2, RBM5, RBM6, RBMS3, RBP1, RBP2, RBSN, RFT1, RFTN1, RHOA, RIOX2, RMP64, RNF13, RNF168, RNF7, ROBO1, ROBO2, ROPN1B, RPN1, RPUSD3, RSRC1, RTP2, RUBCN, RUVBL1, RYBP, RYK, SACM1L, SAMD7, SATB1, SCAP, SCHIP1, SCN10A, SCN11A, SCN5A, SEC13, SEC22A, SEC22C, SEC61A1, SEC62, SEMA3B, SEMA3F, SEMA3G, SEMA5B, SENP2, SENP5, SENP7, SERP1, SERPINI1, SERPINI2, SETD2, SETD5, SFMBT1, SH3BP5, SHISA5, SHQ1, SI, SIAH2, SIDT1, SKIL, SLC12A8, SLC15A2, SLC22A13, SLC22A14, SLC25A20, SLC25A26, SLC25A36, SLC2A2, SLC35A5, SLC35G2, SLC41A3, SLC49A4, SLC4A7, SLC51A, SLC6A1, SLC6A11, SLC6A20, SLC6A6, SLC7A14, SLC9A9, SLC9C1, SLCO2A1, SLMAP, SMARCC1, SMC4, SNRK, SNX4, SPATA12, SPATA16, SPICE1, SPINK8, SPSB4, SPTSSB, SRGAP3, SRPRB, SS18L2, SSUH2, ST3GAL6, ST6GAL1, STAB1, STAC, STAG1, STIMATE, STIMATE-MUSTN1, STT3B, STXBP5L, SUCLG2, SUCNR1, SUMF1, SUSD5, SYN2, SYNPR, TAFA1, TAFA4, TAGLN3, TAMM41, TASOR, TATDN2, TBC1D23, TBC1D5, TBCCD1, TBL1XR1, TCAIM, TEX264, TEX55, TF, TFDP2, TFG, TFRC, TGFBR2, TGM4, THOC7, THPO, THRB, THUMPD3, TIGIT, TIMMDC1, TIPARP, TKT, TM4SF18, TM4SF19, TM4SF4, TMCC1, TMEM108, TMEM158, TMEM207, TMEM212, TMEM39A, TMEM40, TMEM41A, TMEM43, TMEM44, TMEM45A, TMF1, TMIE, TMPPE, TMPRSS7, TNFSF10, TNIK, TNK2, TOMM70, TOP2B, TOPAZ1, TOPBP1, TP63, TPRA1, TPRG1, TRA2B, TRAIP, TRAK1, TRANK1, TRAT1, TRIM42, TRIM71, TRMT10C, TRNT1, TRPC1, TSC22D2, TSEN2, TTC21A, TTLL3, TUSC2, TWF2, TXNRD3, U2SURP, UBA3, UBA7, UBE2E1, UBE2E2, UBP1, UBXN7, UCN2, ULK4, UMPS, UPK1B, UQCRC1, UROC1, USF3, USP13, USP4, UTS2B, VEPH1, VGLL3, VGLL4, VHL, VILL, VIPR1, VPS8, WDR48, WDR49, WDR53, WDR5B, WDR82, WNT5A, WNT7A, WWTR1, XPC, XRN1, XXYLT1, XYLB, YEATS2, ZBBX, ZBTB11, ZBTB20, ZBTB38, ZCWPW2, ZDHHC19, ZDHHC3, ZIC4, ZKSCAN7, ZMAT3, ZNF148, ZNF197, ZNF35, ZNF385D, ZNF445, ZNF589, ZNF619, ZNF620, ZNF639, ZNF654, ZNF852, ZPLD1, ZXDC
